Paper: PMC4183501
Gene lists read by software from the paper's tables and supplementary files (Rummagene). Names were converted to human gene symbols, whatever the organism studied; row order is not kept.

Column: pntd.0003206.s007.docx-0-Target
Caption: **Table S1**  Primer pair sequences used for real-time PCR. (DOCX)  Click here for additional data file
Genes (6): CCL18, CD274, IL10, IL6, PDCD1LG2, TNF
